Paper: PMC5707759
Source: Rummagene, which extracts columns of genes from supplementary tables. Genes are given as human symbols even where the study used another organism, and not in the table's order.

Column: ijmsv14p1418.nxml--Gene
Caption: SYBR green PCR kit (Qiagen). A total of 50 ng cDNA was mixed with **1**  List of primers used for evaluating of in vitro differentiations of hDPSCs into mesenchymal lineages, definitive endoderm, and hepatocyte-like cellsRUNX2ONBMP2PPARγ2FABP4LPLSOX9AGGRECANCOLLAGEN IIAFPALBHNF4ASOX17FOXA2YWHAZ (reference)
Genes (11): AFP ALB BMP2 FABP4 FOXA2 HNF4A LPL RUNX2 SOX17 SOX9 SPARC
